Paper: PMC11150407 (part 33 of 37)
Gene lists read by software from the paper's tables and supplementary files (Rummagene). Names were converted to human gene symbols, whatever the organism studied; row order is not kept.

Column: 41467_2024_48953_MOESM6_ESM.xlsx-Table_S3-5-Unnamed_284
Genes (25): ARSB, ATP6V1C2, CASP3, CDK9, CTSW, DDIT3, FBXO6, FOXA3, GBA1, HNRNPA3, ITGB2, KCNJ4, MALT1, MC1R, NUMA1, OR7G2, PTGER3, RAMP1, RPS14, S100B, S100P, TFDP1, TM4SF1, UNC5A, VAV1

Column: 41467_2024_48953_MOESM6_ESM.xlsx-Table_S3-5-Unnamed_285
Genes (24): AP1G1, ATP6V0A2, CEBPD, CRK, DNAJC3, FOXA2, FYN, HNRNPA0, MED26, MYO10, NET1, NUP188, OR8I2, P2RX7, PCSK6, PLA2G4E, PTGER4, RAMP2, RCC2, RECK, RPS13, SFRP4, VAV2, WNT1

Column: 41467_2024_48953_MOESM6_ESM.xlsx-Table_S3-5-Unnamed_286
Genes (24): AIM2, ARSD, CDK7, CEP192, COX5B, CRP, CTSS, CXCR6, FCGR1A, GRAP, HNRNPA1, ITGB7, KRAS, MSLN, NINJ1, NRP1, OR5C1, OR7G1, PLA2G4F, RALGDS, RHOB, SLC10A6, UNC5D, ZNF92

Column: 41467_2024_48953_MOESM6_ESM.xlsx-Table_S3-5-Unnamed_287
Genes (23): CDC42, CXCR5, EPHB6, GNAI1, HECTD3, MED25, OR4D11, OR7G3, OR9K2, PIK3CA, PLA2G4C, PSG6, ROBO3, SEC13, SKP1, SLC33A1, SOCS3, SRC, SSB, TRIM21, TRIM31, VEGFA, WNT2

Column: 41467_2024_48953_MOESM6_ESM.xlsx-Table_S3-5-Unnamed_288
Genes (22): BABAM2, FBXO4, FLT1, GNAI2, GNG13, HDAC1, NFASC, NRP2, OR2A42, OR4D10, OR7G2, PABPC1, PLA2G1B, PLA2G4D, QRFP, RPL37A, SKP2, SNX4, TFDP2, VAV3, WNT3, ZFP2

Column: 41467_2024_48953_MOESM6_ESM.xlsx-Table_S3-5-Unnamed_289
Genes (24): C1R, CALR, CDC16, CDT1, CPE, CTNNB1, DCX, GNG12, ITGAV, LSP1, MED20, NANP, NCK1, NPS, OR2Z1, OR52N2, OR7G1, PLA2G4A, SOCS4, SRF, TXNIP, VEGFB, WNT4, ZFP1

Column: 41467_2024_48953_MOESM6_ESM.xlsx-Table_S3-5-Unnamed_290
Genes (24): APOA1, ARRB2, CEBPD, CXCR2, CYP17A1, DCC, FBXO6, GRB2, HSP90AB1, MBL2, MC2R, MET, OR51L1, OR9K2, PLA2G4B, PPA1, RAD51C, SEC13, SLPI, SUGT1, TF, TOMM5, WASL, ZNF419

Column: 41467_2024_48953_MOESM6_ESM.xlsx-Table_S3-5-Unnamed_291
Genes (23): ACER3, ACVR1C, AP2A2, ATP6V1B1, CEP43, CSK, CTH, CXCR1, FBXO3, HDAC2, ITGB6, KRAS, MAPK14, NANS, OR51L1, OR52N1, RAD51B, SLC22A8, SOCS1, TCF7L2, TOMM6, TUBB, ZNF418

Column: 41467_2024_48953_MOESM6_ESM.xlsx-Table_S3-5-Unnamed_292
Genes (24): ACVR1B, AP2A1, ARHGEF9, C1S, CDK1, CTSO, ENPP1, EVL, FBXO2, FYN, GNAI1, GRB7, INPP4B, MAPK11, MASP2, NINJ2, NPW, NTRK1, OR52N5, TF, TOMM7, UHRF1, ZNF417, ZWINT

Column: 41467_2024_48953_MOESM6_ESM.xlsx-Table_S3-5-Unnamed_293
Genes (23): ATP6V1B2, CCAR1, CD247, CXCR4, CYP27A1, ENPP3, GNAI2, HECA, ITGB7, KIF9, KITLG, OR52N4, PTEN, ROBO1, RPS6KA5, SEMA3A, SLC44A4, SOCS2, SYNE1, TCF7L1, TRAM1, UBA52, ZNF416

Column: 41467_2024_48953_MOESM6_ESM.xlsx-Table_S3-5-Unnamed_294
Genes (23): ACER2, ATM, CACNG7, CALU, DAPK2, EPHA2, EPHB6, GNAI3, GPAA1, HLTF, MAPK13, MGAT5, NPFFR1, NPY, OR10W1, PPA2, ROBO2, RPL10A, SLC44A5, SOS1, TRIM21, TULP3, ZNF658

Column: 41467_2024_48953_MOESM6_ESM.xlsx-Table_S3-5-Unnamed_295
Genes (23): ACER1, AKAP13, ALDOA, CACNG8, CD2BP2, CDC20, CXCR3, DAPK1, EP300, EPHA1, HMGCR, ITGAL, ITGB1, MGAT2, NPFFR2, OR5D18, SEC61G, SFI1, SIGIRR, SLC44A2, SNAP25, STK38, ZNF415

Column: 41467_2024_48953_MOESM6_ESM.xlsx-Table_S3-5-Unnamed_296
Genes (23): CCNH, CHUK, CRP, CTNNA2, CTSK, FYB1, GTF2A1, INPP4A, KIF11, LPAR2, MAPK14, MC4R, NAIP, NCK1, OR5D13, PGR, RPS6KA4, SDCCAG8, SEC61B, SLC44A3, SRC, SRM, XDH

Column: 41467_2024_48953_MOESM6_ESM.xlsx-Table_S3-5-Unnamed_297
Genes (24): ATR, C1R, CCNC, CD55, CTNNA1, DAPK3, DYNC2H1, GNRHR, GTF2A2, HBB, ICAM3, ITGAL, MALT1, MAPK11, MAPK9, MGAT3, MLEC, OR5B3, PIK3R1, PRCC, RAC1, SEMA3D, SLC44A1, ZNF655

Column: 41467_2024_48953_MOESM6_ESM.xlsx-Table_S3-5-Unnamed_298
Genes (23): ARNT, CBS, CCL5, CTSH, ENPP7, GNPAT, GNPNAT1, H2AB1, HSP90AB1, KIF15, LPAR3, MAPK12, OR5D16, PSMB11, RAC1, RAC2, RPS6KA6, SLC25A4, SLC7A11, STX17, UNC93B1, WNT5A, ZNF773

Column: 41467_2024_48953_MOESM6_ESM.xlsx-Table_S3-5-Unnamed_299
Genes (24): ADAMTS4, ADH1C, AHCTF1, CCR8, FBXO3, HBD, HRAS, ICAM4, KCTD20, MAPK10, MAPK8, MGAT1, MTOR, NOTCH3, NPY1R, OR5B2, OR5B3, PRKCSH, PSMB10, SEH1L, SEMA3E, SLC7A10, ST8SIA6, STAR

Column: 41467_2024_48953_MOESM6_ESM.xlsx-Table_S3-5-Unnamed_300
Genes (24): CCL4, CCL8, CCR7, CCT4, CDC42, CETN2, EXOSC8, FBXO2, FGL2, GCG, GNGT2, HSD3B7, HSP90AB1, IFI27, LPAR4, OR5B2, OR5D14, RAC2, RPS6KA1, SDC1, SEMA3B, SHC1, SLC7A11, ZNF530

Column: 41467_2024_48953_MOESM6_ESM.xlsx-Table_S3-5-Unnamed_301
Genes (23): ADCYAP1R1, ADH1B, APLNR, ARRB1, C1S, CCT3, CD55, CDC16, EXOSC7, GNGT1, HS3ST1, MAPKAP1, NFIL3, NOTCH4, OR2D3, PEMT, PTPRZ1, RAD51, SEMA3C, SLC7A10, SPTAN1, TLK2, TOP2A

Column: 41467_2024_48953_MOESM6_ESM.xlsx-Table_S3-5-Unnamed_302
Genes (23): AP1B1, BRCA1, CCL3, CCL7, CCNF, CCT2, CD207, EXOSC6, FCER1G, GABRR3, GNA12, GNGT2, HSD3B1, ICAM1, IHH, ITGB3, ITPR2, MET, NOTCH1, OR1B1, RGL1, RPS6KA5, TGFB1

Column: 41467_2024_48953_MOESM6_ESM.xlsx-Table_S3-5-Unnamed_303
Genes (24): ACTR1A, CCL5, CCR6, CD72, CDS2, CRK, CRMP1, EXOSC5, GNGT1, HSD3B2, ITPR3, KIF20A, LPAR1, LRP4, MAPK9, NOTCH2, NPIPA1, OR2D2, OR5J2, PPP2R1A, PROKR1, RPS6KA3, SLC22A15, VKORC1

Column: 41467_2024_48953_MOESM6_ESM.xlsx-Table_S3-5-Unnamed_304
Genes (24): CCL2, CCNC, CDC20, CDS1, CNTN6, CTSF, DSN1, GABRR2, GCG, ICAM2, ITPR1, KRAS, MAPK8, MTX2, OR52E5, POLR2K, PROKR2, RAP1A, RORB, RPS6KA2, SDHD, SEMA3F, TRIM11, ZNF708

Column: 41467_2024_48953_MOESM6_ESM.xlsx-Table_S3-5-Unnamed_305
Genes (24): C1GALT1, CALM1, CCR5, CDC16, CEBPA, CETP, GABRR1, HS3ST6, ITGB8, LAMA1, MAPK3, MIS18BP1, OR2Y1, OR52E4, PRLH, RAF1, RAP1B, RORC, RPL36A, RPL7A, RPS6KA1, SFRP1, SNRPD3, TYROBP

Column: 41467_2024_48953_MOESM6_ESM.xlsx-Table_S3-5-Unnamed_306
Genes (23): A2M, C1QBP, CACNG1, CCL1, CD200, CD207, CNTRL, CTSD, DNAJB9, DOHH, GCG, GCK, ITGB1, LPGAT1, OR1A2, OR5J2, PALM2AKAP2, RORA, S1PR2, SEMA3G, SLC22A16, SNRPD2, TRIM24

Column: 41467_2024_48953_MOESM6_ESM.xlsx-Table_S3-5-Unnamed_307
Genes (22): ATP6V1C1, CTSC, DYNC1I2, E2F1, FCER1G, HDAC1, HNRNPA1, ITGAV, KIF20A, LHB, MAPK1, NR4A1, OR1A1, OR52E2, RND1, RNGTT, S1PR1, SDHB, SLC67A1, SNRPD1, SPCS3, TBL1XR1

Column: 41467_2024_48953_MOESM6_ESM.xlsx-Table_S3-5-Unnamed_308
Genes (24): ATP6V1C2, CACNG2, CD36, CD53, CHUK, COL5A2, E2F2, ECI1, EXOSC9, FLT3, HS3ST4, KEAP1, KISS1R, NOS2, OR51B2, OR5AC2, PPP2R1B, RANBP2, RPS6KA5, SLC22A11, SPCS2, SSB, TRIM11, UBC

Column: 41467_2024_48953_MOESM6_ESM.xlsx-Table_S3-5-Unnamed_309
Genes (22): ATP6V1E1, B3GNT9, CACNG3, CALM1, CAP1, CCR2, CD52, COL5A1, DHX38, EPHB3, HSP90AB1, IL2RG, MED31, NPM1, OR52E8, OR5I1, PITPNB, RPL35A, RPS6KA4, S1PR4, SDHC, SLC22A12

Column: 41467_2024_48953_MOESM6_ESM.xlsx-Table_S3-5-Unnamed_310
Genes (24): ATP6V1G1, B3GNT8, CD200, E2F3, ELOA, GBA2, HS3ST5, IHH, IL1R1, KIF4B, LAMA3, MAPK7, MMD, NOMO1, OR2B8, OR52E6, RPA2, RPL23A, RPS6KA3, RPS6KA6, S1PR3, SYK, UBE2L6, ZKSCAN8

Column: 41467_2024_48953_MOESM6_ESM.xlsx-Table_S3-5-Unnamed_311
Genes (22): CCR1, DHX58, E2F4, GBA3, GP1BB, HS3ST2, LAMA2, MAPK6, MBOAT4, MSMB, OR2C3, OR9Q2, PSMB11, RANBP2, RPA3, RPS6KA1, S1PR5, SCN8A, SPCS1, SYK, TRAP1, UBB

Column: 41467_2024_48953_MOESM6_ESM.xlsx-Table_S3-5-Unnamed_312
Genes (24): ATP6V1G2, B3GNT7, CACNG4, CNBP, ELOB, GABBR2, GAD2, GCK, GHSR, GP1BA, HDAC2, IFITM1, INPP5D, INSR, KIF4A, MED30, MTOR, OR1A2, OR9Q1, PCDH1, RPS6KA2, RPS6KA3, UBE2E1, UBE2L3

Column: 41467_2024_48953_MOESM6_ESM.xlsx-Table_S3-5-Unnamed_313
Genes (23): ATP6V0E1, B3GNT6, C4A, CACNG5, CNTN2, EGR2, ELOC, GABBR1, HELZ2, IFRD2, KEAP1, KLF4, LAMA5, MAPK3, OPN3, OR6K6, PPP2CA, PROKR1, RPA1, RPS6KA2, SDHA, TPST2, ZKSCAN7

Column: 41467_2024_48953_MOESM6_ESM.xlsx-Table_S3-5-Unnamed_314
Genes (22): ATP6V1G3, B3GNT5, CACNG6, CBLB, CDC42, FSHB, H3C15, IARS2, LAMA4, MAPK3, NPPA, OR1A1, PER2, PLA2G4C, POLE2, PPP2CA, PROKR2, PSMB10, PTDSS2, RAF1, TAS2R14, TRIM25

Column: 41467_2024_48953_MOESM6_ESM.xlsx-Table_S3-5-Unnamed_315
Genes (23): AP1B1, ATP6V0E2, B3GNT4, CNTN1, CRKL, CYP27B1, E2F5, ESYT1, GAB2, KIF26A, MAPK1, MAPK4, OPN5, OR2AK2, OR2C1, POLE3, PTEN, RANGAP1, SCN5A, SPC24, UBE2L6, XRCC4, ZNF529

Column: 41467_2024_48953_MOESM6_ESM.xlsx-Table_S3-5-Unnamed_316
Genes (21): CANX, EPHB1, EXOSC4, F2RL2, GAB1, GDF5, HERC5, KPNB1, NEDD1, OPN4, OR51B2, PIK3CD, POLE4, PPA1, PRLH, PSMB11, PTDSS1, RELA, SLC32A1, STK17A, ZNF528

Column: 41467_2024_48953_MOESM6_ESM.xlsx-Table_S3-5-Unnamed_317
Genes (21): ANK3, ARHGAP39, ARSK, B3GNT3, C4B, CASR, CCNE2, CD48, DEGS2, EXOSC3, LAMA1, LCK, MAPK1, MC3R, OR51B6, OR6K3, PSG3, RAB11A, STK17B, UBE2L3, ZNF649

Column: 41467_2024_48953_MOESM6_ESM.xlsx-Table_S3-5-Unnamed_318
Genes (22): ARHGAP35, AVP, B3GNT2, CBL, CCNE1, CD47, CDC23, CDC37, DEPDC7, EXOSC2, IGF1, INPP5E, ITGAV, MAPK7, OR51B5, OR5I1, OTC, PSMB10, SMARCA4, TPST1, WNT3A, ZKSCAN4

Column: 41467_2024_48953_MOESM6_ESM.xlsx-Table_S3-5-Unnamed_319
Genes (21): ATP6V0D2, CCNE1, CDC20, CDC23, CTDSP2, CYP2R1, DEGS1, EXOSC1, EXT1, F2RL3, FYN, GNB1, HERC2, KITLG, OR51B4, OR6K2, PIK3CG, RPA4, RXRA, TOMM40, ZKSCAN3

Column: 41467_2024_48953_MOESM6_ESM.xlsx-Table_S3-5-Unnamed_320
Genes (22): ALLC, ARHGEF12, CDC26, ESYT2, FSHR, FZR1, GNB3, HSCB, IFNA6, INPP4B, INPP5K, KDELR3, MAPK14, MAPK9, MBL2, NRCAM, NUP42, OR52D1, PAK2, RAD1, WWTR1, ZKSCAN5

Column: 41467_2024_48953_MOESM6_ESM.xlsx-Table_S3-5-Unnamed_321
Genes (21): ARHGEF4, ARSI, BTD, CCND3, COL19A1, GDA, GNB2, GSTZ1, HERC2, IFNA5, MAPK8, MEN1, NEO1, NUP58, OR5H6, OR9Q2, RACGAP1, SAMM50, SPC25, TNFSF13, UBA52

Column: 41467_2024_48953_MOESM6_ESM.xlsx-Table_S3-5-Unnamed_322
Genes (21): ARHGEF11, ARSJ, CDC26, CDC27, DYNC1H1, EPHB3, GNRH2, IL24, MAPK12, NDUFB11, OPN1MW, OR9Q1, PAK1, PIK3R1, RPL18A, SELPLG, SLC20A2, SLC25A6, TFB2M, VHL, ZKSCAN1

Column: 41467_2024_48953_MOESM6_ESM.xlsx-Table_S3-5-Unnamed_323
Genes (20): AIMP2, ARHGEF2, ARSG, CD63, CRIP1, ELOB, EPHB2, GNB5, KIF13A, MAPK3, MAPRE1, NDUFB10, PRKX, RACGAP1, RRAGA, SCN7A, SLC25A5, SLC43A1, ZFPM2, ZNF641

Column: 41467_2024_48953_MOESM6_ESM.xlsx-Table_S3-5-Unnamed_324
Genes (21): APOE, ARHGEF3, CASR, CDC27, ELOC, FEN1, GNAS, GPC1, GPM6B, HSD17B4, IFNA8, MAPK1, MGAT5, NCK1, OR2AK2, SAMM50, SLC43A2, SNW1, SRC, VDR, XRN2

Column: 41467_2024_48953_MOESM6_ESM.xlsx-Table_S3-5-Unnamed_325
Genes (21): A2M, AIMP1, ARHGEF16, ARHGEF9, ELOB, GNB4, HSD17B6, IFNA7, ITGAV, LAP3, MGAT2, NCK2, OR51B6, OXTR, PRIM2, RILP, SCML2, SEC11A, SLC20A1, SLIT2, SMURF2

Column: 41467_2024_48953_MOESM6_ESM.xlsx-Table_S3-5-Unnamed_326
Genes (21): ARHGEF6, CDK9, ELOC, EPHB4, IFNA2, IL23A, INPP5J, INPPL1, MGAT3, MNT, MYH14, NMUR2, NOS2, NUP188, OR51B5, OR5H2, PDE1A, PRIM1, RPL27A, TCIRG1, YES1

Column: 41467_2024_48953_MOESM6_ESM.xlsx-Table_S3-5-Unnamed_327
Genes (19): ARSH, CAMK2N1, CLASP1, CXXC1, G6PC1, GNRH1, HSD17B7, IFNA1, MGST2, MIS12, MTX1, NMUR1, OR51A2, OR51B4, RBL1, RILP, SOAT1, STAT5B, SUGP1

Column: 41467_2024_48953_MOESM6_ESM.xlsx-Table_S3-5-Unnamed_328
Genes (19): ABCG8, ARSL, B2M, CCT8, CDK8, COX6A2, CTH, CYP2A13, EGR1, IFNA4, OR2B6, OR3A3, OR5H1, PAK5, PCBP1, PPL, PTEN, RSF1, WNT2B

Column: 41467_2024_48953_MOESM6_ESM.xlsx-Table_S3-5-Unnamed_329
Genes (19): ARHGEF18, ARHGEF7, ARSF, BCAP29, BTRC, CALCB, CD2BP2, GNAI1, GSPT2, HSD17B8, MGAT1, MGST1, OR4F6, PLG, RNF144B, SLC31A1, SLIT1, SP1, XPO1

Column: 41467_2024_48953_MOESM6_ESM.xlsx-Table_S3-5-Unnamed_330
Genes (19): ARHGEF17, ATP1B3, C5AR1, CCT7, DECR1, ENPP4, GNAI2, IFIT1, NUP160, OR2B3, OR3A2, PCBP2, PIK3R1, PPP2CB, RPL10A, SLIT3, TFAM, YES1, ZFP69

Column: 41467_2024_48953_MOESM6_ESM.xlsx-Table_S3-5-Unnamed_331
Genes (19): APOB, ATP1B2, BTK, CCT5, CD55, COX6A1, EPHA1, GNAI3, GNAL, HLA-C, LPAR1, NCOA2, OR14A2, OR4F5, PAK4, PCM1, PMCH, TTR, ZNF519

Column: 41467_2024_48953_MOESM6_ESM.xlsx-Table_S3-5-Unnamed_332
Genes (19): AP1G1, ARSD, ATP1B1, CALCA, CREB1, EOMES, EP300, FBXW10, GRB2, HLA-A, HSD17B1, IFIT3, MYH10, NAIP, NCOA3, OR3A1, OR5H6, PPP2CB, ZNF517

Column: 41467_2024_48953_MOESM6_ESM.xlsx-Table_S3-5-Unnamed_333
Genes (19): ALG14, APOBEC1, C5AR2, CARM1, DEFB103A, EP300, GCK, GIPR, GOLGA4, HLA-B, HSD17B2, IL4R, NCOA2, OR10K2, OR2AJ1, PAK3, POLR2A, TGFB1, TRIM13

Column: 41467_2024_48953_MOESM6_ESM.xlsx-Table_S3-5-Unnamed_334
Genes (19): ABCG1, AHCYL1, ALG13, ARHGEF1, CD70, CTSA, GINS2, GNB1, HLA-G, HSD17B3, IFNB1, LGALS3, LRR1, MCHR1, MYH11, OR2B2, POLR2B, WARS1, ZNF514

Column: 41467_2024_48953_MOESM6_ESM.xlsx-Table_S3-5-Unnamed_335
Genes (17): ABCG4, ALG12, GNB3, HARS2, HLA-E, IFI35, MICAL2, NCOA3, NTS, OSM, PAK6, PCYT1A, POLR2C, RAC1, TGFB3, VIPR2, ZNF510

Column: 41467_2024_48953_MOESM6_ESM.xlsx-Table_S3-5-Unnamed_336
Genes (18): ALG11, ARL6IP5, CLASP2, EPAS1, GNB2, HRAS, ICAM3, JCHAIN, KALRN, MCHR2, MGAM, NCOA1, OR4F3, POLR2D, STEAP3, UBE2I, VASP, ZNF197

Column: 41467_2024_48953_MOESM6_ESM.xlsx-Table_S3-5-Unnamed_337
Genes (18): ABCG5, APOE, ARHGEF12, HCAR3, HLA-F, ICAM4, IFITM3, KLHL21, MLN, MUC3A, NCOA6, OPN1MW, OR5H2, PCYT1B, POLR2E, RAC2, TGFB2, ZNF195

Column: 41467_2024_48953_MOESM6_ESM.xlsx-Table_S3-5-Unnamed_338
Genes (19): AATF, ABCG2, ALG10, CALCR, CD58, CHD9, GCK, GINS1, GNAQ, IFI30, NR5A2, NUP153, OR51A2, POLR2F, RAET1E, SATB1, SLC10A1, SMAD3, TNFSF10

Column: 41467_2024_48953_MOESM6_ESM.xlsx-Table_S3-5-Unnamed_339
Genes (19): A2M, AKAP10, DOK2, EI24, GNB5, GNGT2, HCAR2, IGF2BP2, MUC3B, NAT1, NR2C1, NR5A1, OR5H1, RNF144B, SLC10A2, SLC1A1, SREBF1, UBE2C, UBE2J1

Column: 41467_2024_48953_MOESM6_ESM.xlsx-Table_S3-5-Unnamed_340
Genes (19): ARHGEF11, BOP1, CYP7B1, DPM1, GNAS, GNGT1, ICAM1, IFITM1, IGF2BP1, IL11, LIG1, NPY5R, NR2C2, NUP155, OR6J1, PABPC1, PIK3R1, SLC1A2, TGFB1

Column: 41467_2024_48953_MOESM6_ESM.xlsx-Table_S3-5-Unnamed_341
Genes (19): BTK, CCR2, DKC1, DPM2, EEF1E1, GINS4, GNB4, GUCY1A1, KMO, MC2R, OPRM1, OR10K1, POLR2G, SLC1A3, SMAD2, TECR, UBE2J2, VIPR1, ZNF506

Column: 41467_2024_48953_MOESM6_ESM.xlsx-Table_S3-5-Unnamed_342
Genes (18): AARS1, ATP1A4, CCL2, DPM3, GNAL, GNB1, GNRHR, GUCY1A2, ICAM2, IL21R, MPEG1, NCOA3, OR51A4, SLC44A4, SMAD4, SSTR1, TMX1, ZNF627

Column: 41467_2024_48953_MOESM6_ESM.xlsx-Table_S3-5-Unnamed_343
Genes (19): CCR9, DKC1, EDN1, EEF1A1, GNAZ, GRB2, H2AB1, IL27RA, MT2A, NAT2, OR2AJ1, POLR2H, PSPN, SLC1A4, SLC44A5, SSTR2, TGFB3, WDFY1, ZNF626

Column: 41467_2024_48953_MOESM6_ESM.xlsx-Table_S3-5-Unnamed_344
Genes (19): BTN3A2, DHX9, EPS15, FAU, GNB1, GNB3, IGF2BP3, LGALS3, LRR1, OR51A7, POLE2, PRNP, SLC1A5, SLC44A2, SSTR3, TGFB2, TONSL, YPEL1, ZNF625

Column: 41467_2024_48953_MOESM6_ESM.xlsx-Table_S3-5-Unnamed_345
Genes (19): ART1, ATP1A3, BUB1B, CALCB, CCR8, CD69, FOXD1, GNB2, HBE1, HNF4G, ICAM3, OR51A4, PNP, POLR2I, RPL26L1, SDCBP, SLC44A3, SSTR4, ZNF624

Column: 41467_2024_48953_MOESM6_ESM.xlsx-Table_S3-5-Unnamed_346
Genes (19): ARHGEF25, ATP1A2, B9D2, CCR7, CD68, CDSN, CSK, DLG1, GALNT13, GNAQ, ICAM4, IFI16, MTTP, OR2A7, PCBP2, PDE6G, PYY, SKIL, SUPT4H1

Column: 41467_2024_48953_MOESM6_ESM.xlsx-Table_S3-5-Unnamed_347
Genes (19): ATP1B3, CALCA, CCR6, CD19, CREB1, E2F1, FYN, GALNT12, GNB5, IFI30, LARS1, OR2A5, PCNA, RAF1, SLC1A6, SLC44A1, SSTR5, TNFRSF12A, ZNF500

Column: 41467_2024_48953_MOESM6_ESM.xlsx-Table_S3-5-Unnamed_348
Genes (19): ATP1A1, ATP1B2, CCR5, CD14, CYP7A1, DLG3, DPAGT1, E2F4, GNAS, HNF4A, LHFPL2, MCHR1, OR2A4, POLR2J, UBE2J1, UBE2N, WNT16, ZNF621, ZWILCH

Column: 41467_2024_48953_MOESM6_ESM.xlsx-Table_S3-5-Unnamed_349
Genes (19): ATP1B1, AURKA, CCR4, COL6A1, CROT, ELOC, GALNT15, GNB4, ICAM1, KISS1, OR51A7, PCNA, RASGRP2, SEC11C, SEC31A, SLC1A7, VEGFA, ZNF286A, ZNF585A

Column: 41467_2024_48953_MOESM6_ESM.xlsx-Table_S3-5-Unnamed_350
Genes (18): ACACB, ATP2C2, DLG4, DOK2, GALNT14, IL1B, MCHR2, MSR1, NUP160, OPN1SW, OR2A2, POLG2, POLR2K, RELA, STAT5A, UBE2J2, ZNF585B, ZNF620

Column: 41467_2024_48953_MOESM6_ESM.xlsx-Table_S3-5-Unnamed_351
Genes (19): ACACA, CCR3, COX17, CTSB, CXCL8, EGR1, GDNF, H3C15, HCAR3, ICAM2, MPI, NUP160, OR10J1, PPIA, PTPRF, RPL7A, SLC1A5, TYMS, ZNF189

Column: 41467_2024_48953_MOESM6_ESM.xlsx-Table_S3-5-Unnamed_352
Genes (18): ATP2C1, ATP6V1G1, AURKB, CACNA1A, CAPZA2, CCR2, COL6A3, EGR3, GALNT16, HNRNPUL1, INPP5D, LTB4R, NEU3, OR2A1, POLR2L, RGS6, TF, ZNF184

Column: 41467_2024_48953_MOESM6_ESM.xlsx-Table_S3-5-Unnamed_353
Genes (19): ATP6V1G2, CACNA1C, CD79B, CFHR1, COL6A2, CTSA, CXCL9, GADD45B, GALNT18, HNRNPA2B1, INPPL1, KIF4B, LMNA, NEU4, OR4E2, RAE1, RASGRP1, TRIM24, ZNF180

Column: 41467_2024_48953_MOESM6_ESM.xlsx-Table_S3-5-Unnamed_354
Genes (19): ATP6V1E1, ATP6V1G3, CACNA1E, CALCR, CCL3L1, CCND3, CD79A, CEACAM7, DEFB104A, FGFR1, KIF4A, OR10J4, PGS1, RRBP1, SLC30A8, TBX5, TCEA1, TOMM20, XRCC6

Column: 41467_2024_48953_MOESM6_ESM.xlsx-Table_S3-5-Unnamed_355
Genes (18): AP1B1, CAPZA1, CARS2, CCND2, CD19, CEACAM6, FGF10, GCGR, GLYAT, MANEA, NPY4R, PLA2G4A, PRKX, RGS4, SEC13, SLC30A7, UGCG, ZFP90

Column: 41467_2024_48953_MOESM6_ESM.xlsx-Table_S3-5-Unnamed_356
Genes (18): AP2B1, ATP6V0C, CACNA1D, CEACAM5, COL6A5, GALNT11, GLP1R, HCAR2, KIFAP3, MAMLD1, MIF, NPC1L1, OR4E1, PPM1A, PPP2R1A, PTTG2, SCG3, TMEM243

Column: 41467_2024_48953_MOESM6_ESM.xlsx-Table_S3-5-Unnamed_357
Genes (19): ATP6V0B, CCND1, CDH15, CXCL2, GAB2, H4C1, HLA-B, ID2, MYO9A, NEU1, NME1-NME2, NUP188, OR52B2, PAK1, RAF1, RGS1, SEC31A, TOMM22, ZNF619

Column: 41467_2024_48953_MOESM6_ESM.xlsx-Table_S3-5-Unnamed_358
Genes (19): CCNG1, CNOT11, COL6A6, COX15, DEFB136, GALNT10, GCKR, GNPTAB, HLA-G, ITCH, KDM1A, LEP, NEU2, OR10J5, OXT, PTTG1, RGS2, SKP1, ZNF616

Column: 41467_2024_48953_MOESM6_ESM.xlsx-Table_S3-5-Unnamed_359
Genes (19): ANKRD1, CCND2, CD84, CLASP1, CNOT10, COX11, ID4, MYO9B, OPRL1, OR11L1, PREB, RGS9, RPS29, SKP2, SLC30A3, TCF4, TIMM50, UBE2G2, ZNF615

Column: 41467_2024_48953_MOESM6_ESM.xlsx-Table_S3-5-Unnamed_360
Genes (19): ARHGEF3, CCND1, CD36, COX10, CTSB, CXCL1, DEFB135, EEF1A1, GOLGB1, KNTC1, MIB1, MPL, OR52B6, PDIA3, RGS7, SLC30A6, TCF3, TLN1, ZNF614

Column: 41467_2024_48953_MOESM6_ESM.xlsx-Table_S3-5-Unnamed_361
Genes (19): AKR1B10, CTSA, CXCL3, CYP4A11, DOCK11, GRAP, H2AC4, HSF4, IL18, MIB2, MUC17, MYF5, NFYB, OR4D9, RGS8, RPL26L1, SLC30A5, STX1B, ZNF613

Column: 41467_2024_48953_MOESM6_ESM.xlsx-Table_S3-5-Unnamed_362
Genes (19): CARS1, CAV1, CXCL6, DEFB134, GAL, GPC3, KIF5A, MUC19, MYF6, NUP153, OR51G2, OR52B4, PCNT, PNPLA8, RPS20, SEC13, STX1A, UBA52, UMPS

Column: 41467_2024_48953_MOESM6_ESM.xlsx-Table_S3-5-Unnamed_363
Genes (15): CALM1, CITED2, CLASP2, CXCL5, FKBP1A, LPL, NDUFV2, NFYC, NUP133, OR4D6, PAM16, PTGES, SLC30A2, YAP1, ZNF611

Column: 41467_2024_48953_MOESM6_ESM.xlsx-Table_S3-5-Unnamed_364
Genes (19): APP, DOCK10, GEMIN2, H2AC7, KIT, LILRB1, MICA, OR4D5, OR51G1, POLA1, PTPRR, RPS24, SACM1L, SLC2A2, SLC30A1, TBCE, TRIM33, UBE2G1, WNT6

Column: 41467_2024_48953_MOESM6_ESM.xlsx-Table_S3-5-Unnamed_365
Genes (18): AKR1C4, CACNA1C, DEFB132, DENND2D, DOLK, GALK1, GEMIN4, GYPC, H2AC6, HRH2, IL1RN, KIF5C, MC5R, MMP3, NUP155, OR51G2, STX16, ZNF610

Column: 41467_2024_48953_MOESM6_ESM.xlsx-Table_S3-5-Unnamed_366
Genes (18): ATP6V0D1, CYP8B1, DEFB131A, GNB1, KIF5B, LILRB2, MGST2, NEDD4, OR1F1, POLA2, SDC4, SLC2A4, SMAD3, SMARCD3, TBCD, WNT11, YARS1, YARS2

Column: 41467_2024_48953_MOESM6_ESM.xlsx-Table_S3-5-Unnamed_367
Genes (19): CACNA1D, CCNH, CD96, CYP26A1, ENAH, GCC1, GNB3, GPAM, HBG1, HRH1, NRP1, NUP160, OR51G1, SMAD2, SSTR1, SUV39H1, TBCC, UBE2G2, ZNF175

Column: 41467_2024_48953_MOESM6_ESM.xlsx-Table_S3-5-Unnamed_368
Genes (18): ACOX3, CACNA1G, DEFB130A, GNB2, HDAC1, HEBP1, KHSRP, KIF22, NRP2, OR52I2, PDCD1LG2, PNPLA2, RCBTB2, SMAD4, SSTR2, STC1, STX10, TIMM44

Column: 41467_2024_48953_MOESM6_ESM.xlsx-Table_S3-5-Unnamed_369
Genes (18): ALPP, ARHGEF18, CACNA1F, GNB5, HBG2, HRH4, IL1A, KIF23, MAMLD1, MRPL3, OR1F1, PNPLA3, PTPRK, RXRA, SSTR3, STX12, TBCB, THRB

Column: 41467_2024_48953_MOESM6_ESM.xlsx-Table_S3-5-Unnamed_370
Genes (19): ACOX2, CAB39, CACNA1I, CASK, CKAP5, GBA1, GNAS, HGF, IL1B, LILRB3, NEDD9, NPBWR1, OR2H2, PCBP4, PSMB11, RXRB, SSTR4, TBCA, THRA

Column: 41467_2024_48953_MOESM6_ESM.xlsx-Table_S3-5-Unnamed_371
Genes (19): ACOX1, AKR1B1, AP2A2, CACNA1H, EIF2S3, GNB4, H2BC21, HRH3, KIF23, LGALS1, LILRB4, NR3C2, OR10Q1, PSMB10, PTPRC, SLC30A1, SLC7A11, SSTR5, TAF1C

Column: 41467_2024_48953_MOESM6_ESM.xlsx-Table_S3-5-Unnamed_372
Genes (18): AP2A1, ATP6V1A, BDKRB1, CFHR3, CROT, CYP17A1, EIF2S2, GNAO1, KIF18A, NR3C1, OR2H1, PROC, SCN9A, STX11, TAF1A, TCF7, TREX1, UBE2G1

Column: 41467_2024_48953_MOESM6_ESM.xlsx-Table_S3-5-Unnamed_373
Genes (19): ALPL, ATP6V1D, CACNA1S, CCNA2, EIF2S1, EXOSC8, GNAI1, KIF18A, KLHL9, NPBWR2, OR2B11, OR4L1, PCSK6, SPTLC1, TAF1B, TAF4B, TP53BP2, VAV1, ZNF607

Column: 41467_2024_48953_MOESM6_ESM.xlsx-Table_S3-5-Unnamed_374
Genes (19): ACACB, ACTB, CARM1, CCNA1, CD28, DNAJC19, DROSHA, GNAI2, GPER1, LGALS8, LILRB5, NRTN, OR2AP1, OR52I1, SELP, SLC2A1, SPTLC2, TAB2, ZNF606

Column: 41467_2024_48953_MOESM6_ESM.xlsx-Table_S3-5-Unnamed_375
Genes (19): BDKRB2, DNAL4, ENAH, EXOSC7, FBP1, GNAI3, GNB1, KIF2B, OPN1SW, OR6P1, PPP3CB, PROC, RPS14, RXRG, SH3GL2, SLC41A1, SPTLC3, TAX1BP1, ZNF605

Column: 41467_2024_48953_MOESM6_ESM.xlsx-Table_S3-5-Unnamed_376
Genes (18): ACADM, AKAP13, ALPI, EXOSC6, KIF2A, KIF2B, LIMK1, MXD4, OR2B11, OR51F2, PTPRC, RAE1, SLC2A2, STAT5A, TIMM10B, TRIM28, UGCG, WNT1

Column: 41467_2024_48953_MOESM6_ESM.xlsx-Table_S3-5-Unnamed_377
Genes (19): ACADL, BLVRB, CALR, CTSB, EP300, EXOSC5, FBP2, KIF2A, KIF2C, KLHL9, LTB4R, MSN, OR2AP1, SLC2A3, SRPRB, TAC3, TGIF2, UCHL1, ZNF600

Column: 41467_2024_48953_MOESM6_ESM.xlsx-Table_S3-5-Unnamed_378
Genes (19): CCNB3, CCR2, CD28, CD40, CTSL, EP300, EXOSC9, GALK2, GNB3, IL7R, LIMK2, OPHN1, OR51F2, OR5M9, SLC41A2, STT3A, WNT2, YARS1, ZNF169

Column: 41467_2024_48953_MOESM6_ESM.xlsx-Table_S3-5-Unnamed_379
Genes (17): CCNB2, ELOA, GPAT4, KIF11, MC4R, MYOD1, NFYA, OR51F1, OR5M9, QRFPR, SELL, SKIC2, SLC2A4, SRP19, STK38, TGIF1, ZRSR2

Column: 41467_2024_48953_MOESM6_ESM.xlsx-Table_S3-5-Unnamed_380
Genes (18): CACNA1C, CALR, CCNB1, CCR1, CD55, CTSK, ELOB, ENPP7, GNB2, KIF15, LAMB1, MUC20, NNMT, NUP153, OR2G6, OR5M8, SLC2A5, TAC1

Column: 41467_2024_48953_MOESM6_ESM.xlsx-Table_S3-5-Unnamed_381
Genes (17): ACADS, C8A, CCL3L1, CLSPN, DNM1, ELOC, GABBR2, GNAQ, MUC21, OR1B1, OR51F1, PLAU, RAB7A, RRAS, SLC2A6, WNT3, ZNF99

Column: 41467_2024_48953_MOESM6_ESM.xlsx-Table_S3-5-Unnamed_382
Genes (18): CD3G, DET1, DNM2, ETS1, EXOSC4, GCG, GNB5, HSD3B7, IL10, KIF1B, NUP155, OR5M8, SLC2A7, SRP19, TAT, UBC, WNT4, YWHAB

Column: 41467_2024_48953_MOESM6_ESM.xlsx-Table_S3-5-Unnamed_383
Genes (18): ABCG8, ACVR2B, AGPAT1, B2M, CD36, CD40, COX17, CTSV, DOK1, GNAS, IL15, OR1E2, OR52H1, PTGIR, RASGRP2, SLC2A8, SUPT5H, UBB

Column: 41467_2024_48953_MOESM6_ESM.xlsx-Table_S3-5-Unnamed_384
Genes (18): AGPAT2, ATP6V1E2, C8B, COL5A2, DARS2, DNM3, ETS2, GLP2R, GNB4, IL13, KIF11, NDEL1, OR1E1, OR4K5, PCK2, PHYH, SLC2A9, SRP14

Column: 41467_2024_48953_MOESM6_ESM.xlsx-Table_S3-5-Unnamed_385
Genes (18): ACVR2A, ATP6V1F, CD34, CD3E, COL5A1, EXOSC3, HSD3B1, KIF15, KIF2C, OR1E2, PAN3, PIK3R5, PLD2, PPP2R5C, QTGAL, RGS3, TUBB, UTS2R

Column: 41467_2024_48953_MOESM6_ESM.xlsx-Table_S3-5-Unnamed_386
Genes (18): ACTR1A, AMOTL1, ATP6V1H, BTRC, CD3G, CTSC, EEF1B2, FES, HSD3B2, HSPA2, OPRK1, OR2G3, OR5M3, PAN2, PLD1, RASGRP1, TSC22D3, VCL

Column: 41467_2024_48953_MOESM6_ESM.xlsx-Table_S3-5-Unnamed_387
Genes (18): ABCC4, AGPAT3, AMOTL2, ARNT2, CTSV, DEFB105A, EXOSC2, GIP, MAN2A2, MYH9, OCRL, OR1E1, PDE9A, PIK3R3, PPP2R5B, RGS1, RHOH, ZNF92

Column: 41467_2024_48953_MOESM6_ESM.xlsx-Table_S3-5-Unnamed_388
Genes (18): ABCC5, ACAA2, AGPAT4, CAP1, CARM1, CD3D, CD3E, CNTN1, CRLS1, DOCK7, EXOSC1, GEMIN5, MUC13, NME3, OR2G2, OR5M1, PPP2R5E, TSHR

Column: 41467_2024_48953_MOESM6_ESM.xlsx-Table_S3-5-Unnamed_389
Genes (18): ABCC2, ACTR1A, AGPAT5, BCKDHB, CTSS, DOCK6, GRHL1, H2BC12L, KLB, MUC15, NME6, OR10AG1, OR4K3, PTHLH, SCN4A, STAT5B, SVIL, TAF4B

Column: 41467_2024_48953_MOESM6_ESM.xlsx-Table_S3-5-Unnamed_390
Genes (18): ABCC3, CD3D, COX6C, DOCK1, GALNT7, GEMIN6, GUCY1B1, MAN2A1, MME, NT5C2, NUP133, OR1A2, OR4K2, OXT, PHOSPHO1, POMC, SOCS3, XBP1

Column: 41467_2024_48953_MOESM6_ESM.xlsx-Table_S3-5-Unnamed_391
Genes (18): ABCC8, ACKR1, AKR1C2, APOBEC3G, C8G, CA2, CTSS, DOCK5, GEMIN7, GSK3B, MUC16, NME1, OR1A1, OR5M3, PAICS, PIK3R2, PPP2R5D, TBL1XR1

Column: 41467_2024_48953_MOESM6_ESM.xlsx-Table_S3-5-Unnamed_392
Genes (18): ABCC9, ACTR1B, AKR1C1, CYC1, CYP24A1, DOCK4, GALNT3, MAPDA, OR4K1, OR51B2, PIK3R6, RHOC, SGO1, SOCS3, SRP19, UTS2B, XRCC5, YWHAB

Column: 41467_2024_48953_MOESM6_ESM.xlsx-Table_S3-5-Unnamed_393
Genes (17): ABCC6, ACKR4, ACTR1B, CREG1, CYP26B1, DDX6, GPD1, IHH, IL1A, MT3, MUC12, NCAM1, OR5M1, PPP2R5A, RAP1A, SLC11A1, WNT6

Column: 41467_2024_48953_MOESM6_ESM.xlsx-Table_S3-5-Unnamed_394
Genes (18): ACKR3, ARFGEF2, CA1, CHD9, DOCK9, GPD2, NPBWR1, OLIG2, OR10AG1, OR2AK2, PEX3, POLA1, QPCT, RAP1A, SOCS1, SRP14, TLR2, XRCC6

Column: 41467_2024_48953_MOESM6_ESM.xlsx-Table_S3-5-Unnamed_395
Genes (18): ABCG1, ACKR2, AKR1C3, CA4, CCND1, CTSO, GALNT8, GRK5, IL1B, IL3, LAMC1, NUP133, OR10P1, POLA2, SIRPG, SOCS1, TTF1, XRCC4

Column: 41467_2024_48953_MOESM6_ESM.xlsx-Table_S3-5-Unnamed_396
Genes (18): AGAP2, CA3, CTSO, DEGS2, DOCK8, EEF1B2, GALNT7, IL2, MYO5A, NPBWR2, NPHP4, NPY2R, NUP50, OR2T35, PGRMC1, RBL1, SOCS2, TLR1

Column: 41467_2024_48953_MOESM6_ESM.xlsx-Table_S3-5-Unnamed_397
Genes (17): CA6, CAVIN1, DEGS1, ERBB2, FGF20, FKBP1B, GPER1, HSPA9, IL5, MLNR, NUP54, OR8S1, PLAU, PTPRC, RAB27A, RAP1B, RBL2

Column: 41467_2024_48953_MOESM6_ESM.xlsx-Table_S3-5-Unnamed_398
Genes (17): ABCC1, ABCG5, CTSL, FGF23, GALNT6, GRM2, IRF1, NPPA, OR2T33, OR4F21, PDP1, PLA2G4B, PLAT, PTMA, SCN3A, TERF2IP, TRDMT1

Column: 41467_2024_48953_MOESM6_ESM.xlsx-Table_S3-5-Unnamed_399
Genes (17): ABCB1, CA7, CD28, CTSK, ECT2, ELF1, FGF22, GALNT5, GRM1, NARS1, OR2T34, PAPPA, PSMD11, RASGRP2, STK17B, WNT1, YAP1

Column: 41467_2024_48953_MOESM6_ESM.xlsx-Table_S3-5-Unnamed_400
Genes (18): ABCB7, ARHGEF12, ATM, CTSH, DLC1, GALNT4, GRM4, HSD17B4, IL6, MAN1A2, OR4F21, RASGRP1, SCN3B, SEC61G, STAM, VARS2, WNT1, YWHAG

Column: 41467_2024_48953_MOESM6_ESM.xlsx-Table_S3-5-Unnamed_401
Genes (18): ABCB8, ARHGEF11, CD36, DCC, GALNT3, GNRH2, GRM3, IGF1, IL9, INPPL1, KIF3C, MAN1A1, OR51E2, PSMD10, SAA2, SEC61B, TAC3, VDR

Column: 41467_2024_48953_MOESM6_ESM.xlsx-Table_S3-5-Unnamed_402
Genes (17): ABCB5, CA9, CCR6, CTSH, GALNT2, GRM6, HLA-A, HSD17B7, IRF4, KIF3B, NCBP2, OR1D5, PDX1, PLA2R1, PMF1, TLR8, WNT2

Column: 41467_2024_48953_MOESM6_ESM.xlsx-Table_S3-5-Unnamed_403
Genes (18): ABCB6, CASR, CD36, CDK5R1, CTSF, DCX, GALNT1, GRM5, IGF2, IRF5, KIF3A, NCBP1, OR2T29, PRPS1L1, PSMD13, QRFPR, RXRA, TLR7

Column: 41467_2024_48953_MOESM6_ESM.xlsx-Table_S3-5-Unnamed_404
Genes (18): ARHGEF16, CTSE, CTSF, GRM8, GSK3B, H2BC12L, HSD17B1, IL17RD, KRAS, NRP2, OR51E1, RPS3A, RRM2, SFPQ, SIRPA, SLC3A1, TAC1, TLR6

Column: 41467_2024_48953_MOESM6_ESM.xlsx-Table_S3-5-Unnamed_405
Genes (18): ABCC4, CAD, CD34, CNR2, COQ2, CRMP1, CTSE, ECM2, EEF1E1, HSD17B3, IL9R, NUP133, OR1D4, OR51A2, PSMD12, RPS27, SLC3A2, WNT3

Column: 41467_2024_48953_MOESM6_ESM.xlsx-Table_S3-5-Unnamed_406
Genes (18): ARHGEF18, CD34, DYNC1I2, EEF1D, FDPS, GRM7, IRF9, LAMA1, MSRA, NUP50, OR2T27, RRM1, SLC40A1, SRGN, SYNM, TLR3, WNT4, YWHAE

Column: 41467_2024_48953_MOESM6_ESM.xlsx-Table_S3-5-Unnamed_407
Genes (18): ACVR1C, AKR1B1, ARFGAP1, ARHGEF17, CBX5, CLIC5, CNR1, CTSD, DYNC1I2, EAPP, EEF1D, GIP, HK1, OR1D2, OR51E2, RFT1, SREBF1, YWHAB

Column: 41467_2024_48953_MOESM6_ESM.xlsx-Table_S3-5-Unnamed_408
Genes (18): CCL3L1, CTSD, EEF1G, FGF18, GALC, HK3, INS, MMP1, NUP54, OR1D5, OR2F2, PAG1, PCYT1A, PSMD14, PTGER4, RPS26, TAS1R1, TOP2A

Column: 41467_2024_48953_MOESM6_ESM.xlsx-Table_S3-5-Unnamed_409
Genes (18): ACVR1B, B4GALT3, BRCA1, CKS1B, DIRAS3, DYNC1I1, EEF1G, GALE, GNAL, HK2, HSPA5, IDH1, OR2F1, OR51E1, RPS29, SPTBN2, TAS1R3, YWHAB

Column: 41467_2024_48953_MOESM6_ESM.xlsx-Table_S3-5-Unnamed_410
Genes (18): ADRB2, B4GALT4, CARM1, CAT, CAV1, CTSC, FGF17, LMNB1, MAST3, NUDT2, NUP43, OR1D4, OR5L2, PAG1, RND1, RPS28, SREBF2, TAS1R2

Column: 41467_2024_48953_MOESM6_ESM.xlsx-Table_S3-5-Unnamed_411
Genes (18): ATP2B4, B4GALT1, BRCA2, CREB1, CYP26C1, DEFB119, DYNC1I1, NUP43, OR10AD1, OR1D2, PCYT1B, PIK3R1, PIK3R3, PPP2R5C, PSMD11, PTN, RPS6KA5, TSHB

Column: 41467_2024_48953_MOESM6_ESM.xlsx-Table_S3-5-Unnamed_412
Genes (17): AMACR, ATP2B3, B4GALT2, CD3G, CTSC, FGF16, NUDT3, OR6N2, PDPK1, PIK3R2, PPP2R5B, PSMD10, RPL27A, RPS6KA4, SARDH, SYK, YWHAQ

Column: 41467_2024_48953_MOESM6_ESM.xlsx-Table_S3-5-Unnamed_413
Genes (17): ATP2B2, DDX42, DEFB118, LPA, MAN1B1, OR2AJ1, OR5L1, OR5L2, PCSK7, PPP2R5E, PROZ, PSMD13, RPS21, RPS6KA6, SLC20A1, SYK, YWHAH

Column: 41467_2024_48953_MOESM6_ESM.xlsx-Table_S3-5-Unnamed_414
Genes (15): AP2B1, ATP2B1, ATRIP, BMI1, GNB1, GRK5, HERPUD1, NUP107, OR10AD1, OR6N1, PNLIP, PPP2R5D, PSMD12, RPS20, RPS6KA1

Column: 41467_2024_48953_MOESM6_ESM.xlsx-Table_S3-5-Unnamed_415
Genes (17): CD3E, CDK11B, CST6, CYP4A22, DEFB116, FUT8, GNB3, GRB2, H1-10, LPL, OR4F17, OR5L1, PPP2R5A, RPS6KA3, SLC4A8, UBE2E2, YWHAB
